Paper: PMC9114370
Gene lists read by software from the paper's tables and supplementary files (Rummagene). Names were converted to human gene symbols, whatever the organism studied; row order is not kept.

Column: 41598_2022_12191_MOESM2_ESM.xlsx-NLS_Candidates-Unnamed_2
Caption: in triplicate, and affinity capture of biotinylated proteins was confirmed via western blot (Fig. **S1**)  Supplementary Table S1
Genes (138): MANF BANF1 TIMM13 ALDH7A1 HSPD1 GAPDH UCHL1 SAR1A ENO1 THY1 AKR1B1 HNRNPAB HSD17B10 TXN PSMB1 VDAC1 TCP1 PARK7 SNU13 BLVRA ALDOA ACP1 CBR1 ARL8A FABP5 PYGB RAB21 CPNE1 PSMB3 TGM2 RPS21 PPIB GSR PTGES2 P4HB PTGES3 PPA2 MEMO1 MYL6 FXR2 HSP90B1 HSPA8 RAB1A UBE2I LGALS1 ECI1 COMT HSPA5 JUP TRAP1 DSP ATP6V1A PFN1 MTPN GSTP1 TUFM SRSF3 TPI1 HNRNPDL SERPINH1 PHB1 PDIA4 TARDBP MAT2A ACAT1 BOLA2 PPIA PSMD11 DSTN ACAA2 IMPDH2 LONP1 UBE2L3 CSTB ATIC ADH5 RNH1 NDUFA8 CSRP2 OCIAD2 PSMA6 CTSD RPS12 RACK1 AIMP1 AK1 FSCN1 RPS28 CTSB PDIA3 SRI RAB14 GLRX3 BLMH PPP1CB CFL1 HADHA HTRA1 UGDH PRDX5 DARS1 RTCB WDR1 TUBB3 UBA2 MTHFD1 LUC7L2 CCT2 ALCAM TXNRD1 CLIC4 VDAC2 GLUD1 ATP1A1 RPSA GLS SLIRP POFUT1 HSPA9 GNB1 UBL5 DDX1 PSMB5 HSPA4 PSMA1 PLS3 VDAC3 MDH1 EMILIN1 ESD PSMD7 MDH2 CLIC1 AKR1A1 MIF SOD2 PGK1 MRPL37

Column: 41598_2022_12191_MOESM2_ESM.xlsx-NES_Candidates-Gene_names
Caption: in triplicate, and affinity capture of biotinylated proteins was confirmed via western blot (Fig. **S1**)  Supplementary Table S1
Genes (28): AKR1B1 PFN1 LGALS1 TPI1 RBMS1 ADH5 EMILIN1 SOD2 HSD17B10 CLIC1 ENO1 RPS28 PDIA3 SNU13 RACK1 UCHL1 CSRP2 DSTN TARDBP MIF ALDOA SLIRP RPS21 FUBP3 PGK1 MDH2 LUC7L2 WDR1
